Gene lists read by software from the paper's tables and supplementary files (Rummagene). Names were converted to human gene symbols, whatever the organism studied; row order is not kept.

Genes (11): ATP2B2, C21orf58, CACNA1C, FNBP1, HTT, PITPNC1, PTGES2, RHNO1, SSH2, TGIF1, ZFAT
Column: v1.xml-Table_1-Gene_Name

Genes (12): ANKUB1, ANXA2, C8orf34, GRAMD2B, HAAO, LMO7, PDC, RTP3, SP110, SUFU, TEK, ZNF598
Column: v1.xml-Table_2-iPSC_line

Paper: PMC3605218
